Paper: PMC7991825
Source: Rummagene, which extracts columns of genes from supplementary tables. Genes are given as human symbols even where the study used another organism, and not in the table's order.

Column: AJA-23-197.nxml--Target
Caption: **Supplementary Table 1**  The information of antibodies used for immunofluorescence and Western blotMNS1DNAI1DNALI1AKAP4TOMM20α-tubulinDylight 488 goat anti-mouse IgGDylight 555 goat anti-rabbit IgGGAPDHHorseradish peroxidase -conjugated anti-mouse IgGHorseradish peroxidase -conjugated anti-rabbit IgG
Genes (6): MNS1, DNALI1, AKAP4, GAPDH, TOMM20, DNAI1
